Paper: PMC10891092
Source: Rummagene, which extracts columns of genes from supplementary tables. Genes are given as human symbols even where the study used another organism, and not in the table's order.

Column: 41698_2024_540_MOESM2_ESM.pdf-16-DPP4; 41698_2024_540_MOESM2_ESM.pdf-16-ENSG00000197635
Genes (36): ABCC4, AMD1, ANO7, AQP3, ARG2, BCAM, C1orf116, CD9, CPLX3, DBI, FASN, FXYD3, GRHL2, HOXB13, KRT8, LMAN1L, MLPH, MUC12, NDRG1, NEDD4L, PAK1IP1, PLA2G2A, PLEKHH1, PMEPA1, PRAC1, RAB25, RAB3B, RCAN3, SCD, SERINC5, SFN, SLC30A4, SYT7, TACSTD2, TPT1, ZG16B

Column: 41698_2024_540_MOESM2_ESM.pdf-17-ENSG00000199293
Genes (6): CD38, FLNB, SPINT2, STEAP2, ZNF525, ZNF761

Column: 41698_2024_540_MOESM2_ESM.pdf-17-CAV1
Genes (7): AOC3, COL1A2, PDE5A, PTGDR, RGS2, SVIL, TPM1

Column: 41698_2024_540_MOESM2_ESM.pdf-17-ENSG00000105974
Genes (6): AOC3, COL1A2, PDE5A, RGS2, SVIL, TPM1
